Paper: PMC9188128
Source: Rummagene, which extracts columns of genes from supplementary tables. Genes are given as human symbols even where the study used another organism, and not in the table's order.

Column: 12917_2022_Article_3321.nxml--Gene_symbol; 12917_2022_3321_MOESM1_ESM.xlsx-qPCR_data-Unnamed_3
Caption: genes involved in the fat metabolism encoding for fatty acid synthase (FASN), synaptosome-associated protein **2**  Primers used for RT-qPCRACACAFABP4FASNOAZ1PLIN1PLIN2PLIN3RPL27RPL32RPL8SNAP23
Genes (11): FASN, PLIN2, FABP4, PLIN1, OAZ1, RPL8, RPL32, RPL27, ACACA, PLIN3, SNAP23

Column: 12917_2022_3321_MOESM1_ESM.xlsx-qPCR_data-Unnamed_0
Caption: lipid supplementation on mRNA expression levels of selected proteins involved in LDs formation - PLIN**1**  Additional file 1
Genes (54): ATP5PF, F9, F5, FASN, F7, C2, ARHGEF15, C6, C12orf57, MAB21L3, RPL32, CENPX, PLIN1, ELSPBP1, C7, MSH5, F11, GPANK1, CLIC1, BAG6, WHR1, PRB3, NDUFA2, C6orf47, UBA7, USE1, FABP4, ACACA, PLIN3, HSPB8, H1-0, CD80, OAZ1, TWF1, C5, F8, PLEKHM1, F10, C9, DIO3, ACKR2, RPL27, F3, C4A, C3, F2, ENPP3, RPL8, SEMA4D, F12, RLN2, DIO2, SNAP23, PLIN2
